Source: Rummagene, which extracts columns of genes from supplementary tables. Genes are given as human symbols even where the study used another organism, and not in the table's order.

Genes (6): APOA5, LPA, ADAMTS7, COL4A1, CDKN2A, PHACTR1
Column: v1.xml-Table_1-Unnamed_2

Genes (7): SMG6, COL4A1, LPA, PHACTR1, CDKN2A, ADAMTS7, TRIB1
Column: v1.xml-Table_2-Gene

Paper: PMC4738145
